Paper: PMC5880257
Source: Rummagene, which extracts columns of genes from supplementary tables. Genes are given as human symbols even where the study used another organism, and not in the table's order.

Column: MCS002279Sch.nxml--Case
Caption: are described in detail for Cases 1–8 below and summarized in Tables 2 and **3**  Clinical significance of actionable variants1PTENTP532EGFRMultiple3FANCA4RAD51BSMAD4NFE2L25POLE6CDKN2ABRCA2ERCC37NF18TSC1
Genes (13): BRCA2 CDKN2A EGFR ERCC3 FANCA NF1 NFE2L2 POLE PTEN RAD51B SMAD4 TP53 TSC1

Column: MCS002279Sch.nxml--Gene
Genes (7): ARID1A CDKN2A NRAS PIK3CA PTEN SETD2 TP53
